Gene lists read by software from the paper's tables and supplementary files (Rummagene). Names were converted to human gene symbols, whatever the organism studied; row order is not kept.

Genes (42): C1R, PLET1, AMPD3, PLA1A, CP, RSPO2, SOD2, RNF125, CEBPB, CCL20, FKBP5, ADAMTS2, SLC11A2, TF, CCL2, CFB, RAMP2, ADORA2B, LCN2, CCL7, TESC, VEGFD, GDA, CXCL1, TLR2, SULT1A1, C1S, MT1A, PLAC8, C3, ASS1, HOPX, ADM, CXCL11, IL1RN, VCAM1, NFKBIA, ANGPTL4, TNIP1, ACSBG1, CCL5, NDRG2
Column: v1.xml-Table_1-Gene_Symbol

Genes (134): TLR6, CSF1, IL1A, C3, PLSCR1, ICAM1, CCND1, C4A, PSME1, C1QTNF1, IL2RA, LCN2, PLEC, IRAK3, CCL20, MMP12, IL10, MDK, A2M, IL1B, IRF7, TF, IL36B, IL6, PSME2, NOD1, NUP205, S100A13, NFKBIA, S100A1, PTEN, ADORA2A, TLR2, CCL2, HP, CFH, CXCL13, CCL19, AGT, IL33, MMP9, CEBPB, ARHGAP1, CFLAR, IL18, CSF3, C1R, CASP1, MMP3, MX2, PYCARD, REG3G, HPX, CCL7, CKLF, PSMC3, CXCL6, IL13RA2, IFNGR1, RARRES2, CCL3, PSMB8, TNFRSF1A, ORM1, C6, NQO1, PDE4D, S100A16, DLG1, CBLB, PRKCQ, FAS, NFKB2, TXNIP, VEGFA, APOE, RAC2, CXCL9, FGR, CXCL1, S100A8, C1QB, KMT2E, TIMP2, CSF2, RUNX3, CCR5, CD44, REG3A, CXCL2, C2, CFB, CD74, NUP35, NPY, IER3, PSMB10, NGF, SPP1, NEDD9, CCL4, IL18BP, IRF1, TIAM1, CXCL11, TNIP1, SLPI, NFKBIE, PARP1, NUP85, JAK2, SMPD1, CCL5, S100A3, AP3D1, CORO1A, SELP, STAT1, PGF, PSMB9, CX3CL1, TGFA, RASA1, C1S, TGFB1, MX1, CDKN1A, NUP107, IL1RN, THBD, HMOX1, LBP, VCAM1, TNFRSF21
Column: v1.xml-Table_2-Gene_Symbol

Paper: PMC5392242
